Paper: PMC11146596 (part 2 of 4)
Source: Rummagene, which extracts columns of genes from supplementary tables. Genes are given as human symbols even where the study used another organism, and not in the table's order.

Column: Supplemental_Table_S1.xlsx-shH2A_Z_1_vs_SCR_d6-Unnamed_0
Genes (2148): TCP11L1, TBC1D5, PSPH, B2M, FMN2, CD24, GP6, GUCY1A2, AUTS2, PNLIPRP3, POC1B, MPST, HLA-A, HELB, TRIAP1, LCMT2, KLF5, DPY19L1, BRIP1, PRICKLE2, ASPH, LRRTM1, MARCHF3, SLC12A8, ATAD2, LRRC27, ANLN, DZIP3, TMEM150C, MT-ND1, NLRP1, ZBTB47, IL31RA, ISG15, IQCJ-SCHIP1, CCDC92, SF3A2, SNX8, NUCKS1, XXYLT1, RNF11, FZD3, TMEM47, SYNM, PRMT1, FUT8, ZNF836, ZNF622, ALMS1, POU3F2, ZNF513, LAMTOR3, H3C15, SGO1, PLD1, TSPAN10, EGFR, SLFN12L, TMEM97, ELFN2, RIN1, TSG101, SPTLC3, TNFRSF21, ALPK1, WWTR1, UAP1, CEP170, CPNE7, SLC36A4, GPRC5B, KIF20A, ELOVL6, ZGRF1, CYP2E1, DNMT3B, MAPRE3, NHLH2, CA12, SRSF2, ATOSA, GPNMB, CCNB1, S1PR1, ETAA1, SELENOM, TNNT1, FDFT1, PDK2, C3orf52, ANKRD28, MCM5, SIGLEC15, FYB1, TIMELESS, ST6GAL1, BLCAP, CNOT6L, CSMD2, H1-0, NRM, PHF19, CUL4B, TMCO6, LRRC8C, KLLN, MAP7D2, C5orf34, TMTC1, ROBO3, MSH2, SH3RF2, U2SURP, LCP1, IER2, SMPD1, TMEM231, TGFB3, DUSP8, PLXNB2, VBP1, HROB, ZNF492, POLN, SH2D2A, BTD, CDC25C, KCNS3, MIB2, BCORL1, HASPIN, ILDR2, PGAP6, H4C14, RUMY3, ORAI3, CHAC1, STOX2, CCHCR1, STX2, EDA2R, PRRX1, TNIK, RPL39L, NIPAL1, RMI2, LTN1, NPBWR1, MELK, KALRN, HLA-C, TPP1, NUPR1, FOSL1, IDUA, TMEM170B, TMEM107, ADAMTS6, MED28, KICS2, ATG14, FBN1, PDE2A, GAS7, ZNF610, MYCT1, ANXA3, SPRY4, MYO1D, HMOX1, NEIL3, CHPF2, AGER, TTLL1, MFGE8, TLE3, HSD17B10, KNL1, MORN4, ZNF713, GINS4, FCRLA, SLC6A12, STMN1, PACS1, EHD4, SLC24A5, NEFL, EPS8L1, BLOC1S5, GUK1, TNFRSF19, KCNJ8, H4C16, SEPTIN10, CNTRL, ITGA10, TMEM143, RAPGEFL1, CYP4F3, SHCBP1, HES2, STON2, E2F1, BANF1, ETS2, C18orf54, ZNF667, RRAGB, TRAM2, S100Z, INPP5F, NBL1, COL11A2, ESPL1, NEB, ZNF470, DDT, NAP1L5, CHRNB1, ODAD2, PLXND1, PAPOLA, LOXL3, TENT5A, XKR4, PLIN4, C2orf81, SPN, FKBP14, RAB9B, TMEM150A, NIPAL2, ZNF570, PTPN21, E2F8, ZNF253, SUCLG2, QPCTL, SEMA7A, DPP4, SPAG7, ZNF362, DSE, CSTB, GPC1, SCAPER, RP2, UBA6, ZNF573, HMMR, C4B, GPSM2, TK1, WNK4, LIMA1, HSD17B12, LMNB2, BTG2, PRC1, GPR87, DRC8, C4orf46, SUSD6, OTUD4, SMOC1, RPA3, EVA1A, GINS1, GPS2, TMEM86A, LRCH2, BRI3BP, SCX, LYL1, SLAMF7, NKIRAS2, TGFB2, PSD4, CALHM5, TUBE1, ADCY3, PRIMPOL, CEBPG, INCENP, SLC7A2, SYTL2, F2RL2, DNAI3, KLHDC3, SLC1A5, ZNF790, MCM7, PHACTR1, ABLIM3, GBA1, SORBS2, ASF1A, SUMF1, ROR1, SECTM1, DYRK1B, CRTC1, RTL8B, MED21, SIRPA, CDK1, AMPH, GASK1B, LRATD1, DENND1B, FUCA1, ADGRG6, SNAP29, NUP85, USP46, CENPF, SNAI2, SUSD5, DCPS, RNF215, KIF22, HECW2, RFC4, E2F7, CEP128, TIPE1, ABRACL, MLH1, BRCA1, CDH6, MAST4, TUBA1C, HINT2, PSKH1, FZD8, IFI44, CD22, CACNA1E, JADE3, PCDHB11, GALNT7, PKMYT1, NBPF6, SUCO, PIM1, MCFD2, RAPGEF5, NUDT12, BCL2L12, MT1M, SPC24, SGMS2, VLDLR, TMEM80, SLC6A9, TFDP1, TNKS, CDR2, H4C1, C3, KIAA1755, BUB1, CSF3, AKAP5, AMN1, NUSAP1, EGF, TRIM58, POFUT3, ZNF585B, CD63, CASP8AP2, KIF4B, H1-2, CTSA, CNPY4, C19orf18, AP2M1, BORCS7, MTSS2, H2AX, ERAP2, SAMHD1, NEK6, C2, ABHD6, KBTBD8, PDE10A, ANXA4, ARF1, RCC1, LACC1, CTPS1, STK26, HMGA2, GFUS, XPOT, ZNF425, CEP78, MTFR2, TMEM183A, TPX2, TXNDC16, TINAGL1, PTCHD4, E2F2, CLASRP, TADA2A, SLC4A11, STAT5B, EME1, VCAN, LY96, EEIG1, ZNF493, WNT9A, EVI5L, YPEL2, NDRG4, ATG9B, ARID3B, CALCOCO1, LYPD6, IKBKE, LPCAT4, PLXNB3, STS, TRIM52, TSPOAP1, MDC1, STC1, THSD7A, PLCD3, CBL, MBLAC2, AHDC1, TLR4, MCM8, CEP250, DIPK2A, MAP3K14, ENO2, DRD2, FBXO48, PTPRR, ARSG, SLC38A7, CTSO, APC2, UHRF1, CCDC163, GJC1, SAMTOR, GMPS, CCNA1, MMS22L, RRM2B, LRP1B, VPS33A, IFI44L, HES6, EMP2, ANTXR2, RASEF, KIF20B, ABCB10, KMT5C, TXK, ECT2, KIF24, WWC3, NOTCH4, PAXX, MITF, TMPRSS15, GABRA2, TBL1XR1, GGACT, FEN1, DENND5A, ATP8B2, ANO4, SNX30, DSC2, UTRN, GPX8, GRAP2, TRABD2A, KIF23, PRTFDC1, RTL6, ANP32B, H4C15, CADPS, LAMP1, NKX6-1, MCL1, ACOX1, PIGO, GK5, PHGDH, PPM1K, KCNMB4, PIGW, SH3YL1, CLN5, SEMA6B, DENND6B, CDC20, ISY1, PSG5, POC1A, TRANK1, NFIB, TTK, DACT1, LARP4B, MASP2, MMP15, ERRFI1, NIPAL4, WHRN, NFASC, BLTP3A, FAT3, DMBT1, DCLRE1B, MBD5, PRAG1, SIK1, PSAT1, ELAVL2, ARMC10, NRG4, DIAPH2, ST6GALNAC2, NDC80, CDC27, BRCA2, DEGS1, KCTD8, TM4SF19, UBASH3B, FHOD3, POPDC2, UNC80, MYL9, CKS1B, POLE, ARTN, CLCN4, MYRF, FBXO45, ZNF585A, SYNE2, SPIN4, G2E3, SQLE, CELF2, PKP4, ZNF468, ZNF695, AXL, CASP6, EXO1, CMC2, SHOX2, ANXA5, FBLN1, NUDT19, CPAP, GBP1, ZDHHC20, BLM, TICRR, ID3, HLA-DRB4, CACUL1, ZBTB38, LCN2, DPYD, MYEF2, INHBE, MYH10, DNAJC18, PSRC1, SLC71A2, BCOR, OXR1, LHX6, ABCB5, CENATAC, PBX3, CLCA2, TAPBP, WASHC2A, DAAM1, CD83, SAMD12, KATNBL1, CENPA, ARSD, PHF13, ASNS, FAT4, CDC45, ACTA2, CHPT1, BCO2, CEP57, STX4, CTNNBIP1, CDCA3, B3GALT1, PCOLCE2, RNASEH2A, FANCD2, ZNF256, PWWP3B, FGFR4, VGLL2, NCAPD3, HAUS8, ACTRT3, AQP11, VEPH1, ADM, BYSL, HIP1, VASH1, H3C6, C21orf58, FBXO32, ABHD14B, IGFBP1, DENND6A, CD55, ARV1, GPR3, MUTYH, MYLK, CHM, TNFRSF11B, ARL6IP5, HIBADH, ATP11B, AKAP7, IZUMO4, TECPR2, ATP23, NFKBIZ, PRKG1, SYTL5, RIOK1, SPOCK3, RGMB, CTNND2, C1orf122, H3C4, STING1, FAXC, DNAH5, ADAM9, MRPL41, PUDP, ECM1, ZDHHC13, RUMY2, INPP5D, KCNA7, CSPG4, IBTK, SALL2, ROS1, SPANXN3, CEP152, TRPM2, ASAH1, GPM6B, PYCR1, MT1G, SLITRK4, DTX4, CTSD, STC2, FKBP1A, ANKRD10, ZNF540, ITGB3, VASP, H2BC18, GAP43, BTBD1, CYB5D2, KLHL24, RIT1, MYSM1, DDR1, CDC42BPG, HBEGF, RHEBL1, POF1B, MED19, DGKZ, KHK, FLVCR2, IL36RN, CRYM, UBA2, PTCH1, GPD2, TMED8, FANCI, NOSTRIN, MTR, GALNT12, TRAPPC14, B3GNT9, FOXM1, BRWD3, HTRA1, ZNF84, SLFN13, TOP6BL, EI24, RTKN2, SERPINE1, BCAM, TSPEAR, CRIP2, TMEM9, AURKB, ADAMTS14, OSBPL6, FANCB, METTL4, ZNF491, ETV4, HRK, DIAPH3, PLBD2, CENPC, ARHGAP11A, FOXD2, EBF1, CBX5, MPHOSPH9, KRTAP5-1, DHTKD1, WNT5B, SPRY3, KRT15, GLYCTK, EPHX1, ZNF79, MID1IP1, RSPH3, SENP2, CDCA2, CD276, KIAA1671, DCC, BRI3, CCDC122, MFSD1, ZMAT3, PDF, FBL, OPTN, PLK4, CGAS, GK, AK1, AFDN, PBLD, GLS2, PRDM1, POGLUT1, GNB4, PPP1R26, SLC4A7, FST, SLC2A11, TCEA2, CREB3L4, DFFA, GALNT13, CTSF, DDX60, DUSP5, INSC, KLHL8, KIFC1, ARHGAP11B, CKAP2L, PXDN, REEP4, CPA4, ZNF221, H2AC19, GADD45B, H3-5, SCD, NDE1, ZMYM1, ALPK3, CXCL1, CALB1, NALF1, PTK2, CABYR, SPATA18, BIRC5, KRABD5, TPRG1L, LDB1, C6orf141, CXCL2, ZNF469, ADARB1, CEMIP2, GABRQ, FERMT2, UNK, GLIPR2, GNS, SQSTM1, MRAS, LURAP1L, EPHA7, IFIT2, ALDOC, RLBP1, TMEM255B, C1QTNF2, TUBB3, FIBCD1, PLEKHO2, TMEM127, ZNF641, PODXL2, PTBP3, ZNF774, PCDHA4, TRIM22, SNX5, DOK1, ACYP1, PSPN, USP12, MYADM, UBA7, APLN, PLAUR, RAB31, CENPH, ARMH4, ZNF417, HACL1, BCL2, TRAPPC13, NEURL1B, ARHGEF39, CDC25B, ACADL, MME, SUGCT, PKN3, BRSK1, ANO1, FIGNL1, TTC12, INPP5B, KRTAP2-3, PCDH1, LRRC17, BMAL1, SP100, CDC25A, FOS, SFXN3, INKA2, ZNF616, SLC16A2, HOXC4, CD200, GFPT1, SP110, FREM2, PRRC2C, KIF15, BORA, SOWAHC, CDK8, ELL2, SESN3, DPH3, LSAMP, FTL, NET1, MCM10, LGALS3BP, ODF2, DDTL, MSH5, EPPK1, BTG3, FAM161B, PRR16, STIL, C9orf72, COLEC12, NGFR, SKA3, ZNF577, GBP3, CTC1, DLC1, GLRX2, DAPK1, EML1, SLFN11, UBE2T, TGFBR2, RRM1, ZNF808, PLXNB1, CAP2, WDHD1, ACER2, DYNC2I2, SYNRG, MAP1LC3B2, OCRL, SLIT3, AASS, HFE, LRRC20, HDDC3, ORC6, ZNF117, ERBB3, CCDC62, MKI67, ZIC2, NINJ1, SUPT5H, LIMK1, MMP2, FES, GLRX, PAAF1, SLC30A4, SDC4, HIC1, STK39, CPQ, MDM2, DISP1, MFAP3L, ZNF528, SLC25A20, ZNF112, SRGAP3, SAMD15, POLD1, ZNF486, MAF, CIT, H4C8, RFX8, TFAP4, FAM219B, ZNF605, MARCKS, CDKN3, DNAJC17, CCN2, ZFP3, COL5A1, P2RY1, ARSL, H2BC5, MEPCE, POLE2, VPS53, CENPW, FAM78A, RND3, CDC42SE2, CHST11, CENPE, DPF1, ANP32E, ZNF134, CEP97, SPC25, M6PR, HHEX, GALNT15, ZNF10, TAF13, ATP6V1H, EPB41L4A, PEX19, POLQ, PSG1, RPS27L, RCN2, PTPRH, LCORL, PCLAF, ACP5, WDFY2, KDM7A, RNASET2, NUAK2, KRT86, RHOQ, TENM2, RAD51, GSTCD, PLEKHA8, KIAA1217, CACFD1, PCYT2, ARHGAP19, HLA-DMA, CEP120, HINT3, PROSER3, EMILIN1, NUDT14, DHPS, SPRING1, LSM4, ENPP1, DENND2A, ABCA10, PIK3R2, SOBP, OGFRL1, BTBD19, POLH, RACGAP1, CLEC11A, KNDC1, NAB2, SCG2, MBTPS2, CLCN7, SNN, HSPB8, SH3BP5, ATOH8, ZNF549, ORC1, PHF7, SMC1A, ZNF432, DRAM1, CEP126, NKAIN1, DPH6, MAFB, MBTPS1, KLF6, SPP1, NSMAF, ZDHHC2, GTSE1, SLC45A3, NID2, CFI, PIK3R4, MTUS1, HADH, MED12L, MVD, B4GALNT1, ERCC6L, ARL2BP, FKBP5, CMBL, TOM1, TNFRSF14, SOCS7, MRGBP, NACC2, BMP6, TTPAL, MYBL2, AUNIP, APOBEC3B, SLC41A2, CDKN2D, TPM1, RILPL2, C5orf46, PTPN14, GLO1, SHISAL1, EMG1, MAP3K15, ZCCHC18, HMGN2, ACOX2, TULP3, LRP8, IFNAR1, LONRF1, ESCO2, HES7, ZFP36L1, OSMR, OTOGL, NEK4, MTBP, MYBL1, PDE4D, NQO1, DCAF15, MAD2L1, PGGHG, CEND1, WDR76, ABHD14A, GRN, RMND1, STARD8, ATP2B4, ZNF841, HECA, SETD9, FGF1, TSPAN6, DCAKD, TNFSF15, ADAMTS2, GPR19, TFCP2L1, FXYD5, PCDH17, ALPK2, CENPO, NCAPH, PIP4K2A, SLC6A13, BCL3, GNE, HTN1, PTER, NGF, LYST, TMTC2, WDR90, SERPINF1, PSD3, MT-CYB, BMPR1A, TOMM34, CCDC149, CCL2, TAGLN, ZNF461, CST3, NFKB2, SPMIP9, PRDM8, PEX12, MAPRE2, MMP3, NOX4, KRCC1, PHF5A, TGM2, MXRA7, ARHGDIB, FGF5, CENPU, FANCG, SLC43A2, TM4SF1, ALDH1L2, LIN7A, PACS2, RAB27B, RAD51AP1, ATP6V0D1, RNF138, ANKRD30B, CDS1, CAD, TERT, RAD23A, ARL6IP6, ZNF606, ABCA13, NUP37, IL11, COL4A5, DNER, NEU1, CDC42EP2, STARD4, NLRP3, FMNL1, SDC1, ZNF251, CATSPER1, MANEA, ZNF211, SNAP23, ARL4C, APOBEC3A, VPS51, PHIP, CEP44, TBC1D17, PGM2, DYNLL2, GIPC1, TACC3, RPS6KA5, IGSF3, TP53INP1, MPIG6B, CDK17, MEIS3, CSNK1E, TCTA, SGPP1, CLN8, METTL27, SLC8A1, ACBD5, RDH13, CENPN, SOX10, GPSM3, H4C9, AGO4, PANK4, RNF6, TET1, NECTIN4, IL7R, MGLL, TACC1, BEND6, NAV3, NEK2, VAC14, ZFYVE1, TCF19, PLGRKT, DUSP6, RFWD3, RAB38, INO80, PCDHA3, MT1F, BCL11B, MXD4, CHPF, LGALS3, SSUH2, GRAMD1B, CTNS, KCTD7, TDRKH, ARL14, ADAMTS7, H2BC15, EPHA3, SLC29A1, GRINA, H3-3B, MTHFD2, NPC2, MYC, HJURP, ESM1, GRAMD4, EZH2, CYP4V2, KCTD15, IGFBP4, TMEM132B, UBE2M, ASB2, TMPO, ING1, CDKL1, ZNF17, DDX11, POGLUT3, CD82, ZFAND2A, LMNB1, DARS2, CPOX, PLEKHA7, RTKN, CCNE2, CUX1, CLIC2, RRAGC, TUBB, CIP2A, RUMY1, CYP39A1, ATP8B3, NECAP2, CSE1L, ST6GAL2, SH3RF3, STX3, ZNF234, SUSD1, FMO5, CDCA5, BZW2, MRPL24, BCL11A, LAT2, PIK3CD, NRXN2, CASP1, PBXIP1, IFITM10, DBF4B, COL4A6, XBP1, CCDC148, SMYD3, SPARC, MIIP, GRIN2A, ADAM8, APOBEC3D, TOMM70, FHL1, FOXG1, GTF2IRD2B, MMP19, TRIM59, MIS18BP1, CEP85, FAS, LRRC66, PHLPP2, DDX1, TTLL4, SPINK1, XKR3, SLBP, SLF1, BCAS3, ATP1A1, MAGEA4, CYP1A1, ZNF506, NBPF4, NEMP2, PTPRK, KLF2, TNFRSF9, FAM174A, MAFF, C1orf21, ATP1B1, DYNC1I1, POLD3, RFX2, SEMA3D, WDR37, DAZAP1, ZNF367, FAM3C, SLC16A6, HMGB2, LAMB3, S100A2, IL24, DCLK1, EHD2, SPON1, PTPRM, IGFN1, ZNF704, GPRASP2, H2AC11, ADAMTS19, FABP5, H2BC12L, DSEL, CDC42EP4, KIF21A, TM6SF1, FLNB, ST6GALNAC5, TIGAR, C14orf132, PBK, SDHAF2, FAM111A, ZNF561, NCAPG2, TTYH1, ATP6V0E1, TYRO3, POLA2, CYB5R3, RNPC3, CMTM3, HNMT, SERINC1, UBALD2, GSAP, RRM2, FBXW11, PLEKHG3, SESTD1, LNP1, PAQR4, NCAPD2, TTYH3, ZFP14, SEMA4F, EMC10, PLCE1, OSBPL7, NCK2, IFIT3, DHRS4L2, ZSWIM8, CHFR, KRT14, ZBED8L, SLC37A4, CENPK, BCAP29, SPOCD1, YIPF1, LMBRD2, AURKA, HEPH, TTC21B, IPO11, SLAMF9, SLC23A3, RBM24, TMC7, CRISPLD2, RAB28, ERO1B, PANX2, RAB6B, KIF18A, BAMBI, FKBP1C, HSD17B1, FAM120A, PSMB2, NUDT10, RAD54L, MLYCD, RUMY4, UCP2, AP5Z1, DGCR2, RAPH1, FAM110A, GEN1, MSX2, SPAG5, HNRNPUL1, FBF1, SLC6A17, STX17, BCL2A1, NEMP1, EYA1, TOPBP1, GAREM1, BMF, PIK3C2B, CDCA8, PINLYP, TMEM86B, TIE1, CNIH2, TUBG1, ZNF568, FICD, WDR62, MNX1, PCK2, PIF1, FZD6, SKP2, ID2, SIPA1L1, H2BC12, UBE2C, SOCS3, AMY2A, SPOPL, AMDHD2, UAP1L1, SLC4A4, CXCL5, ADAMTSL1, NEK11, PPP1R9A, RABGGTB, CD274, SASS6, NME4, ALDH2, SIRT2, ZNF665, ARHGAP33, PARD6B, CDCA4, PIK3R3, ZNF345, MTURN, XRCC4, ATP13A3, CHTF18, RTTN, PITPNC1, KLHL15, ARHGAP17, XK, LIF, C1orf56, RCAN1, DOCK3, VWA5A, OSGIN1, CHCHD5, VSTM1, CLMN, CCDC85C, BARD1, PHF2, TRAIP, C1QTNF1, FANCA, KLHL4, PARP2, PHLDA3, SPOCK1, PHETA1, CTTN, RIDA, PRKAA2, TSN, MSRB3, KATNAL1, MNAT1, CA11, FANCE, PDIA5, STAT3, FLRT2, HOMER2, COLQ, LIPH, CREB5, ABCA12, INO80C, CCSAP, HMBS, PLK1, MMAB, ZNF773, CDT1, TFPI2, CBX1, CLDND1, PPARD, RNF175, ZNF341, LARP1B, BIRC3, PNPLA4, NUF2, TUBA1B, HDAC6, PAPPA2, DDIT4, MASTL, KIF2C, HMGA1, MROH1, RNASEK, FOLR3, PCDHA1, RALGPS2, PLA2G4C, PBX1, SGK3, NR1H3, YWHAH, TUBB4B, PRR11, SMURF2, RNF141, NCOA3, MND1, KIF14, VAV3, GNAQ, FANCL, DDIAS, TOP2A, PLXNA3, FBXW5, DIO2, TMEM102, SIPA1L2, SNX24, WAS, GPN3, CDKN2C, PIMREG, RAD21, SNRPA1, WASHC2C, IFIH1, SAMD9L, ZWINT, MAP1LC3A, CCPG1, CXCL3, MIER3, F11R, GDF15, SERPINA5, GOLGA3, SPART, RFC5, PTPN9, KITLG, ASF1B, RETREG1, USP31, ZNF132, IQGAP3, RAD18, STRADB, TMEM250, SNAI1, FDXR, NDC1, DBF4, SLC16A1, GPRC5A, WDR27, RBBP7, LBR, FAM167A, NR4A1, RBMS3, ERFE, SMC4, MFSD2B, NOVA2, TNFAIP8, SLC1A4, CDH13, KIF18B, TOLLIP, CYB5R2, TRIM44, COPS9, IL36B, SHANK3, HECTD3, CCDC191, KIAA0513, WNT7B, CLCF1, CUBN, RRAGD, RHBDF2, CNIH3, PRSS53, MAF1, SERPINB8, CFAP251, CDKN1A, PRIM1, NAMPT, TMEM11, H3C10, TMEM71, AHCYL2, SLC17A5, DTL, BSDC1, FADS2, TOR1AIP1, RABIF, SGTB, CCNF, ANOS1, H2AZ1, TGIF1, ERO1A, OLFML2B, ACSS2, HIVEP2, H2AC20, ARRB1, BTBD9, HDAC4, PAN2, RYR2, N4BP2, SUN1, EVA1C, MED30, NEDD4L, HPS1, H4C5, ANGPTL2, CACYBP, CCN1, CLSPN, RAD54B, JUP, CBS, IL18R1, RBM41, SLC14A1, C11orf68, NREP, SLC25A15, CLGN, LPAR3, NUDT15, PCDHA2, KIF4A, PC, TAX1BP3, CHAF1B, EMX2, ATP8A1, TP53RK, RNF152, PLXNA4, TUBG2, MARVELD1, ASPM, SESN2, MOSMO, PTGES, INTU, STUB1, NSD2, SAPCD2, EPAS1, SLC44A1, DYSF, LYPLA2, CABLES1, LRP11, HAUS5, CDC6, SMC2, TIMP2, HLF, PPIC, TRAPPC6B, PGPEP1, H2AC6, MVK, HSPG2, MAGI2, ACYP2, ATG10, WDR47, COL17A1, FBXO17, MYPN, UGT8, DCTN6, RALGPS1, TAF1A, PRDM5, NCEH1, PPM1H, CENPQ, PIEZO2, MAP1A, DHRSX, CPT1A, XRCC1, ZNF419, TAF5, TANGO2, TUBB6, CYTH4, PLXNA2, HIPK3, KCNG1, AMY2B, KAZN, ZNF776, MCF2L, NNAT, PROS1, SYNPO, GAS1, ERCC8, GOLGA7B, ACSL1, CDCA7, SEC61A1, SULT1B1, PLAU, ADCY8, CYP2U1, ATL2, ISG20, LAGE3, TMEM106C, NAP1L1, EMP1, MMP24OS, SWI5, PURA, COL1A1, OCIAD2, NIPAL3, CTXN1, ZNF682, MUC19, SLC10A7, IVNS1ABP, PDZRN3, DOCK4, NCOA7, H1-10, TBC1D31, ZFYVE26, LRRC45, C1QL3, MAP3K5, RENBP, ATG7, CREG1, FCGRT, ADAM12, EML2, ZNF678, H2BC11, CRABP2, RCCD1, PGAP1, FAM13C, SEL1L3, BNIP1, AFF2, NR4A2, RASA2, ANKRD44, CKAP2, HAPLN3, ENC1, SLC7A5, DYNC2LI1, ZNF428, TYMS, ZNF525, CHEK2, ITPRIPL1, TRIP13, TSGA10, LUM, FADS1, CPM, MIMS2, NALCN, TBL3, MERTK, LMO7, VDR, ATAD5, ZNF608, PSTPIP2, UBE2S, ZNF471, RNF182, ALDH16A1, DYRK3, TMEM63B, CETN3, EGR1, ATP5F1A, PLEKHM1, SLC25A40, NLGN1, ECPAS, ARSA, GREB1, LPXN, TTC33, FERRY3, KIAA0040, DOCK2, IGFBP5, BUB1B, MXI1, LONRF2, SCML1, NYAP2, KNTC1, ZMYND8, ST3GAL5, MCMBP, KNSTRN, LEF1, KIF26B, MRS2, ALDOA, PIGN, CLU, COL5A2, NCAPG, GGCT, NUP205, CLSTN2, SACK1D, IGHMBP2, APOBEC3F, BOLA1, NRBP2, MFSD2A, TAGLN3, MAP1LC3B, MCM6, ETFB, HLA-B, DEPDC1, NATD1, CCL3, ZNF600, LAMA4, SGO2, TROAP, KIF5A, SLC36A1, NUCB2, SUV39H1, INAVA, CRIM1, COL24A1, SLCO4A1, KPNA2, FHDC1, ATP6V1G2, PLXDC2, CEMIP, ATF4, RHNO1, EXOSC8, ARHGAP42, RECQL4, GALNT10, NFATC2, DEPDC1B, OPN1SW, SNPH, CENPI, ATP6V1G1, PER1, ZSCAN31, HKDC1, FRS2, OIP5, ZNF76, CTSV, CMTM4, PXYLP1, NEO1, LNPK, PIR, H3C14, CALM1, FGFRL1, JADE1, IQCN, TLR3, OLAH, USP21, PFN2, HNRNPA3, TEDC1, HNRNPA2B1, ERV3-1, CDK5R1, EGR3, GTF2IRD2, LRIG3, MSMO1, ORAI2, KIF11, STK3, ZNF583, CEP55, CARD6, PRRT1, HGSNAT, ARHGEF28, LACTB, PPCS, PTPRD, GUCY1B1, TTF2, HS3ST5, EZR, ERCC4, NEDD9, GAREM2, PSAP, CBLL1, CYRIA, KIF3B, C1orf198, TP53INP2, RAP1GAP2, ASXL3, GMNN, SNRPA, ARL5B, CD109, FIRRM, MIS18A, PIP5K1C, BMAL2, RHOBTB3, PHF10, ADGRF5, TMTC4, MSS51, DDA1, PHTF2, CORO2A, RFC3, SULF2, DOP1B, GOLT1B, ARHGAP30, FAM78B, ACSL3, NFKB1, DSN1, LY6G6C, AARS1, OSBPL5, NR3C2, VRK1, TMEFF2, TXNDC17, SKA1, NADSYN1, CKS2, OSCAR, ITGB3BP, NUP58, PARPBP, PRPF40A, CHML, WDR54, C4A, RRAS, THOC6, H2BC21, CCNA2, ZCCHC4, PTPRU, SNX18, LDLR, STKLD1, DNA2, ZNF814, NCKAP5, BBC3, CEP57L1, RHPN2, NCKAP5L, CCNB2, CHAF1A, DLGAP5, RELT, RTL8C, IL1A, CLDN4, IDH2, ZNF350, H2AC18, MAGI3, ST3GAL1, ADAMTS4, CALB2, MOCOS, CDK2, IL6ST, H2AC25, GNG11, PTTG1, SERTAD4, XRCC2, C18orf32, CRISPLD1, FBXO5, FBXW12, ZNF680, GRPR, RMI1, PANK1, HERC5, SACM1L, MGRN1, IL32, ARLN, USP1, DYNLRB1, SYT14, IQCE, H2BC17, MCF2L2, MDFIC, SP4, NPTXR, PDE3B, VAT1, ULK1, ARVCF, ZNF33B, PPP4R4

Column: Supplemental_Table_S1.xlsx-shYL1_vs_SCR_day_3-rowname
Genes (456): COL9A3, APOM, SUV39H1, SORBS1, TULP4, MATN2, HSD17B10, LAMC1, SPOCD1, DCLRE1B, TMEM8B, NDST3, MZT1, GPT2, SEMA4F, PTPRR, SLC44A2, PHGDH, E2F1, NLRP1, EDIL3, MTURN, POLR3K, BEND3, FAM111B, IGFBP1, SHMT2, KLHL29, CDKN1A, GREB1, NTN4, TONSL, SRGAP3, AUNIP, CDV3, PTMA, CHAF1A, SLC44A5, MAPRE3, JPH1, EPB41L4A, REEP6, CDC45, CTSV, BTN3A3, TMPO, HOXA5, RFC3, MTHFD2, CHAC1, SESN3, BTBD19, CD14, NR1D1, IGF1R, LIAT1, H2BC5, SOX4, NRG1, VRK1, ZNF724, SYTL2, OTOGL, BTG2, CHST6, SHC4, MOB3B, ZNF716, RFC2, FAM227A, ICMT, SPOCK1, CHML, KIAA1217, ADAMTS15, RFC4, PRICKLE2, DDRGK1, PLXNA2, KCTD15, SLC4A7, STAMBPL1, LYPD6, SAPCD1, OTUD4, MAP3K7CL, PDE3B, RARB, TIMM10, MMP19, GCH1, PCDH9, ATAD2, HNMT, TLR3, CEP126, RNF152, ZNF460, CACFD1, SLC37A1, LAT2, MCM10, LMLN, CORO6, ESM1, CYTH4, ADAM12, PIP5K1C, MAF, NPBWR1, CDCA5, SGO1, ELFN2, HASPIN, TAPBP, CDC50A, ENPP5, MCM8, IFIT2, POP7, SKP2, MLLT11, GMCL1, AURKB, BHLHE41, TMED4, PCDHAC2, NPAT, XRCC2, MNX1, DTL, ARVCF, ASNS, WNT9A, EDN1, FANCB, FAM78B, ADGRE1, PIK3C2B, PWWP3B, RUMY2, PAX8, BRIP1, GINS2, INPP5D, PDGFRB, RECQL4, PITX1, MAFF, EIF2AK3, CCNA2, ZIC2, COL5A1, ISG20L2, MXD4, MSX2, ELAVL2, CREBRF, H4C8, HOXA1, WHRN, SPACA9, SULF2, CDKN1B, DLEU7, NAP1L2, ARHGAP11A, NEMP2, YPEL2, ZSCAN31, TMPPE, RASSF4, TNFRSF9, ARRDC3, CSF2, TOP2A, H2AC6, ZNF641, PAQR4, AXL, MICALL2, ZNF620, TCP11L2, B4GALT6, AKAP5, ZNF367, CALB2, MDM2, ARID3A, BRCA2, DBF4, RUMY4, ARL6IP6, MAP7, KLHL4, UBALD2, SESN2, NCAPG2, HIPK3, IL1RAP, BRI3BP, DDIAS, SLC2A12, ATXN1, PSAT1, SKA3, HNRNPF, TGFBR2, HBP1, BLM, ATOH8, USP51, PROS1, KIF11, ATF3, BARD1, SRPK3, SKAP2, MYBL1, B3GALT4, GALNT12, TMED10, GABARAPL1, NID2, PCK2, ESCO2, DYNLRB1, LMCD1, MAT2B, ABCB4, ANLN, SLCO4A1, CDK1, CPOX, CRISPLD2, ANKRD29, TSEN34, ACD, CKS1B, PPP1R3B, ANKRA2, ZNF608, ERRFI1, DUSP8, CENPN, PRAG1, HLA-F, FANCI, GXYLT2, ADAMTS7, NALCN, OLFML2B, VMAC, CPEB2, BCL2, TMEM64, DAAM1, MED19, EXO1, UBE2W, CLSPN, PPIC, PIK3IP1, RASEF, SAPCD2, UBE2S, ANGPTL2, ANTXR2, CYB5R2, FUCA1, PLCD1, GASK1B, ABLIM1, KLF9, SPTLC3, MAFK, GAN, MCC, IL24, GEM, MCM6, SLC7A2, EDA2R, ENTPD7, MYCT1, SSRP1, PM20D2, C1orf21, SEMA3D, CENPK, ECT2, DEPP1, FANCA, FBXO43, CENPI, RBMS3, ASF1B, TEDC2, CACNA1C, SORBS2, HJURP, CHAF1B, ORC1, KIAA1958, UNG, RAB21, CSF3, ALS2CL, SMAGP, OLFML2A, DYSF, VGLL4, ROR1, TEX30, DACT1, ETV4, NECTIN4, VPS72, AURKA, ARID5A, BBC3, PTGFR, MGLL, TMEM38B, RHEBL1, GPR3, ZWINT, LRAT, NFATC2, MR1, CSMD3, THBD, PSMC3IP, TNIK, IL32, FBXO5, RAB38, IL1B, PCDHA4, PKD1L2, LRRC8B, ACTA2, CREB3L2, MMP2, DDR1, CDC6, C21orf58, FAS, GIPR, DSCC1, SLC1A4, TP53INP1, LY6K, SLC12A8, IL11, IGFN1, ERI1, ATOSA, ARHGAP42, KLHL23, GXYLT1, BBS2, ETV5, RAB28, ELAPOR1, ANOS1, RUNX2, FAM13C, RRM2, SLC1A5, DUSP16, PKMYT1, SYNPO, LRRC20, SLC25A15, ANO1, SFXN3, ORAI3, CBLB, SLBP, DNMT1, B3GNT9, WDR76, COQ2, TMED5, TUB, BMF, GPC1, JDP2, SPATA18, ANGPT1, NKIRAS2, UBE2C, MCM2, PBK, ERFE, FEN1, PLCD3, ARL14EPL, RYR2, APOBEC3C, PRDM1, SPRY4, FDXR, PEAR1, DNAI3, APLN, FBN1, MND1, CDCA7L, BTBD8, TIPIN, HSPB8, NET1, NREP, LRRTM2, HECW2, MCM4, TRPM8, EVI5L, ERVMER34-1, GRIN2A, CXCL5, CENPM, ADRA1B, CCDC191, TYMS, APH1B, FYB1, SAMTOR, SESN1, LIPA, JAG1, COL1A1, FZD8, SEH1L, CDCA7, CST7, RBM24, DAPK1, CFAP263, PCDHB11, SLC6A6, IFIT1, S1PR1, RBM22, TCF19, NCAPG, ITPRIPL1, STIL, CALCOCO1, TRIM2, SLC7A11, NOSTRIN, MOG, CCNE2

Column: Supplemental_Table_S2.xlsx-Cluster_4-SYMBOL; Supplemental_Table_S2.xlsx-Genes_Cluster_1-5-Unnamed_3
Genes (1200): SNX3, PPP2R1A, PARD3B, KLF6, MYC, NECAB1, ZFP36L1, ZBTB21, MCC, PLGRKT, FHOD3, SEMA5A, ANGEL2, GLI3, BTBD19, RUFY2, DNAJB6, YIPF3, IPO5, TMBIM6, UROS, CBX7, ATP7B, GMIP, ENO3, MALT1, SET, ZBTB40, N4BP2, TBC1D12, SLC71A1, PPP3CB, ZMIZ1, RPAP3, GPR150, GOPC, NLGN1, PRMT2, UQCR11, PHLDA3, MTG1, PLPP4, AP5B1, ZSCAN30, PFDN1, NDUFS5, EIF2B1, REC114, VPS37A, HYLS1, ROCK1, CD160, VARS1, OGDH, RNLS, XPO4, ARRDC4, KLHL8, PRKCH, MCCC2, GBF1, CCDC9B, ZNF395, CACYBP, NRP2, PRMT6, MRPL58, OSTM1, RPS6KA5, DTNB, DIP2C, TBL1XR1, HOPX, REXO2, CNN3, TRPS1, STKLD1, NFXL1, RIMKLB, DYRK1A, HEXIM1, SRGAP1, INPP5A, ZNF267, ZNF250, TPM3, POU3F2, SLC25A36, ARHGDIA, CLTCL1, NAB1, FARP2, ARMC3, SH2D5, KLHL21, MRPS15, TIMP2, SBSPON, IST1, RSL1D1, ATG10, ZNF808, THSD7B, PLEKHA7, YME1L1, SCNM1, SH3D19, RALB, CDK12, LBP, ANAPC4, RNF145, C5orf24, ADD2, TMEM178B, YY1, PRKG1, IFNGR2, SORCS1, NRXN3, OPTC, CCNE1, MYL2, ADAMTSL1, RTF1, CREB1, KRT6A, CDC7, TMEM14B, FZD8, BMI1, TARS1, FHIT, CDH19, PPP2R1B, ERC2, PXDN, MAF, STAT3, PUDP, PREB, ANKRD50, TMED2, EML2, SEM1, GMPPB, MPI, PIN4, UBE2D2, HSPA8, LINGO2, NUDT21, DAAM1, WRN, HAPSTR1, MEF2A, ZNF48, TAF4, MED19, PAN3, INSR, RBM4, IFT88, MLPH, HUWE1, KLF12, ADAR, PNRC2, ZWINT, ZIK1, EPS8, ADAT1, CGGBP1, C16orf95, GLIS3, STK24, ZNF251, PSMC4, RB1CC1, CPSF3, H2AZ1, TNRC6A, ANO2, FYRD1, SHPRH, NAXE, FNIP1, SMNDC1, NCBP2, CTSD, RUVBL2, FRS2, CUL4B, C10orf88, PTPRE, TMCC3, EIF4ENIF1, TMPO, HLCS, PTTG1, RP1L1, LANCL2, AFF4, NUP155, STARD13, P2RY1, TNRC6B, NRDE2, BTD, LUZP2, RSBN1L, COA5, DGAT1, DHRS9, BEX4, FAM32A, CDC14A, WBP2, CNGB1, LEF1, CC2D2A, DHX34, CYB5R4, ZC3H12C, SGMS2, SLC12A2, RAP1GDS1, RNF217, RASSF4, DUSP10, POLR3GL, PPP2CB, RAB2A, SMG6, SLC35B3, MARVELD1, PLAUR, SMIM12, MAU2, SUPT16H, REV3L, RPTOR, CUBN, GON4L, LRRC7, MAPK8IP3, CDKN2A, HDGF, RND3, HOXC4, DYRK3, FGFR1, EML1, THNSL1, PPP1R42, PIGP, HGSNAT, PWWP3A, KCNMB1, DYNLT2, EIF1AX, DUSP16, BTG3, FBXO11, GOLGA8A, EMX2, NUDT12, ITGA2, MED1, GPR180, LIMK1, XRCC5, CTNND1, CYB5A, SNTB2, ZIC1, PAK1, IFT46, SUV39H2, MYOZ3, ARPC1A, GRHL3, METTL25B, SAMD12, PTP4A1, PGM3, IDH3G, CDK18, DNTTIP2, ZHX3, SDE2, RCN1, KDM3B, SERBP1, NFE2L3, IER2, PEX2, STK40, FUT8, FOSL2, C1orf74, SOWAHC, SFR1, CACNA1A, LETMD1, UFSP2, CPLANE1, GATA3, TAF2, PIK3C3, KLHL29, TOP3A, RPL39, FOXD1, GGPS1, RNF2, SGCD, TGIF1, N4BP1, NT5DC2, MRFAP1, RAD51B, NIP7, SCMH1, GDI1, SHOC2, CARS2, SOCS6, SERPINB6, PPM1E, CENPC, TFAP2C, MIA3, HCFC2, RNF138, TAMM41, BAALC, APPL2, NCOA2, SRPX, CAMTA1, CSTF3, TRIM26, RAP2A, CCNT2, PRC1, HES1, ROBO1, SPRY2, UBTF, GRIP1, CPM, KBTBD8, CACNA2D4, VDAC2, H2AX, ALKBH8, SLC16A2, SLU7, PTHLH, LAMA2, CNOT2, DNAJC1, ATR, UBE4A, HMBOX1, GLRX3, INPP1, GSR, ZBTB43, ZNF138, UBAC1, SLC22A4, RUNX2, CDH13, FMNL2, TUSC2, GXYLT1, PAFAH1B3, RPL7L1, TSHZ3, ZNF322, PSD3, TRIM58, MTNAP1, NUDT22, OXLD1, ITPR1, SMAGP, TMEM192, ANKRD1, LSR, MROH8, ZNF169, APOLD1, TINF2, WNK1, ITGBL1, RNF167, MCM3AP, ZNF26, TLNRD1, SRF, CLINT1, CD164, BCL7B, MRTO4, PALB2, TATDN3, RECQL5, RAB5C, SLITRK6, TIMM8A, TAF9B, LACTB2, GLRA1, UBL3, KIFC3, CHMP4B, B3GALNT2, CEP192, TNFRSF19, FBXW7, PIP5K1A, PRCC, UTP4, DDX39B, CDKN1C, CCN3, COG6, TMEM97, GRAMD2B, ZBTB6, PAIP1, SNTB1, ENPP1, ZNF827, CLN8, UTRN, KXD1, BMAL1, CST7, NOTCH4, CDC42EP1, EIF3H, ARHGAP30, GDPD2, ITPR3, ANO6, ZNF217, LENG1, TANK, PCDH9, GLTPD2, ANKRD10, LZIC, UNC5CL, DAGLB, RPLP1, VPS25, LRRC59, TRMT112, CD44, FAM227B, NCKAP1, ANGPT1, C2orf68, TMEM165, RALGPS1, C1orf216, AMZ2, MAPK3, NGEF, TMEM121, MYBBP1A, CCDC71, RLF, USP3, ECHDC1, B3GNT4, SESTD1, PREX1, DYRK2, PTPRJ, TMEM14C, SNX33, RRP36, BRD9, ARRDC3, SPRTN, FABP5, NAP1L1, PAG1, PRKRA, WWTR1, EHF, PI4K2B, KIN, NT5C, MGST3, SRSF4, COX20, CAPN2, NAF1, KPNA4, YARS1, STX4, CYP46A1, DHRS3, NAP1L4, ZNF362, ZNHIT1, ARID3A, NEMP1, ATP5F1C, RFTN1, GBE1, CDK5RAP2, RALGAPB, OSMR, ONECUT2, VPS54, CD58, ZNF140, GEM, SNRNP48, THAP2, NUFIP2, ADAM12, RTN3, TMX3, MAP3K12, WNT5A, SLCO4A1, USP47, PICALM, PSMB1, PTPRB, PDLIM2, RIMS1, ZC3H18, CFAP95, DLG5, RPS23, HTR1D, MLH3, GPATCH3, YWHAQ, KCNMA1, EIF4EBP2, LSM8, ARPC3, GPX1, MTHFD1, POGLUT3, KDM6B, FBH1, HNRNPF, NSL1, EFR3A, EVA1C, ANTXR1, OCIAD1, LMO4, KLHDC4, KCMF1, YIPF6, UBE2J2, EFCAB14, CITED2, PLXDC2, PLEKHG1, BOD1L1, DCUN1D1, CPEB3, MOXD1, PINK1, UBE2V2, HDAC4, MRPL57, ZNF438, CADPS, TOR1AIP1, TMEM263, EXT1, LVRN, MAST4, IGFBP7, STK16, ENC1, DNAAF8, BAG3, SLC60A2, FAM76B, ATOX1, PLEKHA5, EGFR, CRTC3, GNRH2, SLC39A9, SMC3, SLCO4C1, INO80D, NEGR1, RRS1, SNIP1, DBP, NFIB, SGMS1, SPESP1, THEM4, PAX8, RPS6KA4, CYTH3, USP14, ZSCAN21, TIPARP, ZSCAN25, PURB, ALG1, ZNF292, ANXA3, KPNA3, TTC19, ISLR2, ZNF180, FGF2, TBC1D2, PRPF38B, ZNF254, CNKSR3, LRRFIP1, UBE2E1, GLIPR1, KDM2B, DUSP4, SORT1, SNRNP40, EFHC1, GUSB, BIRC5, GOLGA8B, DOCK5, XPO7, UNG, GCC1, TBCC, TREX1, SBF2, LY6K, ZNF532, PIP4K2A, MTDH, XPOT, ZSWIM5, HOXB2, CHUK, HIVEP2, C8orf33, GSDME, TFAM, RICTOR, MED17, ARHGEF3, RNF40, TRIM32, ZNF668, SHISA9, NUCKS1, SYNM, LRRFIP2, CYP20A1, CUEDC1, RNASEK, MYOM2, KRABD4, GSG1, IFRD1, ATP6V0D2, CPE, SSH1, ABLIM1, ZNF622, DCAKD, MMGT1, MOV10, ZNF263, RFFL, SKIDA1, AKAP11, ARMCX4, PRDM8, PRDM15, PPIF, CNIH3, VMA12, TOR1AIP2, TCHH, EIF4B, SIN3B, RPS9, KDM4B, PROCA1, HP1BP3, CFAP20DC, FAR2, WAPL, AMOTL2, TBC1D16, RPF2, SLC38A2, HMCN1, RPS12, SATB2, CFAP410, RACK1, LYST, CAPRIN2, CCNT1, GALNT3, NAGLU, GRHL1, TMEM187, RB1, WDR13, DOK6, KCTD1, TBX1, TBC1D24, SALL1, ATXN1, MYLK, CD300C, SLITRK5, PLEKHO1, RNASET2, MLYCD, HIVEP3, ZPLD1, MGAT4A, MBD2, NDUFB1, TNFRSF10B, SVIP, DUS2, CDH20, DDHD1, PLK2, RWDD2B, SYF2, UBXN8, CCR3, TCF25, MPPE1, EGFL8, IL1RAP, DYNC1LI2, PDSS1, NRM, SYNJ2, MZT1, MRPL18, RGS12, COX8A, HDAC6, SLC9B2, PRSS23, MRGBP, CLCC1, TOP1, SH3GL3, DTNA, SCUBE3, KPNA2, EPM2A, RNF213, DNAH14, LBX2, NOP2, PPP3CA, ERBIN, ARHGEF1, CLDN16, ATP6V1H, ANAPC10, MYL6B, KCTD7, SORBS2, ERI3, C1RL, FOXN3, TTLL4, TOP2B, GLIS1, GAP43, TXLNA, AAMP, PPCDC, ARPC2, PTMA, QRSL1, BDP1, G3BP2, CDKN2AIP, INSYN2A, CMTM3, SMIM29, CNTROB, ELF2, PARD6B, MMD, PEA15, POLM, BMPER, ARPC4, CPEB1, SIRT5, SERTAD2, ENOX2, CHEK1, CDT1, TLE3, LTV1, ANO3, PKNOX1, AMIGO2, ARL6IP4, SEPHS1, ADAMTS12, NCOR2, IARS1, ARMC1, TRIAP1, ERGIC1, MOG, ARL4C, ZNF24, CHD1L, GOLIM4, SNX5, THBS1, SERF2, EFL1, PYCR2, SSPN, MAML3, LEMD2, TENT5A, PDE4D, MTURN, NFATC2IP, DNMBP, DSC2, HTATSF1, SNX9, GALNT8, RUNX1, C8orf82, ACKR3, GDNF, RNF170, VPS4B, PLEKHG5, CAMK2D, KBTBD7, GTF2H3, NKX3-1, DNAJB12, C15orf40, RSAD1, PIGC, AVEN, TATDN1, TANC1, FURIN, RBMX, CDK15, ODAD1, ZNF611, PTH1R, LYRM2, MED14, IMPACT, NSMF, NCOA3, COG3, MBTPS1, MTMR2, SNAI2, ZMYM4, ZNF284, CCR4, FAM171A1, DCBLD1, GINS4, INTS6, REEP3, PNMA1, ZNF442, DOP1B, ARHGAP26, WDR70, COQ8B, NPL, GPATCH2L, RCOR3, ARSL, VGLL3, PKP2, PLCB4, HDX, ST6GALNAC3, ACTN2, PLCD3, ZC3H11B, TEX48, MED18, WSB2, RLIM, S1PR4, ZNF727, ANAPC15, BICD1, USP43, MTHFR, DPY19L4, C1orf198, RAB32, SPTLC3, CASD1, ERCC1, OSBP2, ZNF627, S1PR1, ACVR2A, PDE4DIP, LAS1L, ARID1A, KCNIP3, SERPINH1, ZNF789, EDEM1, SUMF2, JARID2, MXD3, KIFC1, GDPGP1, COPG1, FBXL12, BTC, SPNS1, NELFCD, COL19A1, IGF2BP1, CHST3, SAR1A, MYEF2, SLC38A6, TMEM209, ARHGAP4, KSR2, CNTN4, SIPA1L2, ST7, C4orf51, SLC25A19, PARD3, LIMS1, HPS6, ANXA5, GEMIN8, ABCF1, SLC66A3, TOX2, COG1, ARHGAP29, GADD45A, CHD7, SMG7, NOG, RIT1, CMC1, FUS, MED30, NCAM2, CCNB2, KLF3, VPS45, CD83, CEP41, PPTC7, TRAPPC10, LOC100533997, ADRA1B, CERS5, CSRNP2, SFT2D2, GNAS, CRH, ZNF703, RMDN1, GDI2, ELAVL3, NTNG2, C1GALT1, ARMC7, DPF1, DENND3, GNAI3, RUSC2, COG2, ANKRD17, ULK1, ZNF778, FRMD4A, ZFPM2, EIF4E3, NADK2, AP2A1, FOXP1, MAPK7, RPRD2, DOK5, COQ3, CMTM7, GADD45B, ZNF777, PCDH17, SLC16A9, IRF2BPL, BIVM, LGR5, RBBP7, SDR39U1, SPART, RPS21, ZNF202, MLLT10, TAF1C, CXCL2, SF3B4, ZSCAN12, SLAIN2, E2F3, HEXIM2, DCK, FHIP2B, PDLIM1, SUV39H1, MASTL, NSMCE2, CTHRC1, AOPEP, CASP6, ADAMTS19, PROX1, ASXL2, TIMM8B, DCUN1D4, GPR39, TAOK3, CSNK2A2, ACBD3, GPN1, TICAM2, YJU2B, KLHL42, SDC1, FOXE1, COMMD10, SGK1, SAMD4A, FSTL5, FCF1, NUDT9, SMC1A, TUBGCP3, PTPN11, CDCA4, CA8, DNMT3B, EEF1A1, MAP1B, ZFP36, BCOR, FAT1, GNL3L, GMEB1, TRAP1, ODAD2, ANKRD11, DMAC1, VBP1, NAV3, SANBR, LZTR1, TMTC2, VEZT, WDR46, HACD1, TSC22D1, DSG2, PSG9, NR4A2, CCT5, CABLES1, TMEM106B, NPAS3, B2M, ADGRG6, DHFR, ZNF691, PTPRD, IFNGR1, DCT, ZNF516, OSBPL10, IRF2BP1, CUX1, ATP5MG, MTA3, ZNF274, PRKCE, PTPRG, GABARAPL1, CRYZL1, NLE1, ATP6AP2, RBM39, ANAPC7, NLRX1, KIF2A, TFB1M, KAT5, GALC, NOCT, PLEKHM2, NICN1, RPL14, ZNF385B, TMEM131L, RPS6KA2, SCO1, ACOT2, SLC35C1, PCOLCE2, DCAF6, RHOBTB3, TFRC, ZNF430, SLC8A1, OSBPL3, KCNK10, NIPAL2, CDKN3, TRPM8, SP1, SPIN2B, HSD17B12, SIAH1, AGBL3, HNRNPH2, MFSD2B, UBTD2, MYH9, SH3KBP1, RBCK1, TMEM182, ALDH1A2, DUS4L, SHMT2, CMTM6, FAM133B, INTS2, SH2D4B, FAM89A, ALG11, MFN2, NUMBL, NRIP1, NETO1, NAA25, PRKD2, ANKRD13D, CYB561, ZNF41, ZEB1, PUM2, BMPR1B, PRPS1, BCL11A, HCFC1, KLHL14, DSC3, FMN1, DLG2, ASH2L, HSF2, BMERB1, DPYSL2
